Source: Rummagene, which extracts columns of genes from supplementary tables. Genes are given as human symbols even where the study used another organism, and not in the table's order.

Genes (484): ABL1, ADAM12, ADAM18, ADAMTS1, ADAMTS13, ADAMTS8, AGFG1, AGK, AHI1, AKAP11, AKAP4, AKAP8, AKT1, AKT3, ALDH1A2, ALDH2, ALK, ALOX12, ALOXE3, ALPK1, ALPK2, AMFR, AMPD2, ANAPC5, ANK1, ANKK1, ANKRD10, ANO9, ANP32D, APC, APOBEC3G, ARAP3, ARHGAP4, ARHGEF4, ARHGEF9, ARID1A, ASB4, ASXL1, ATM, ATR, AURKB, AURKC, AXIN2, AXL, BCL6, BIRC6, BMPR1B, BRAF, BRCA1, BRCA2, BRSK1, CAB39, CAMKV, CARD18, CBFB, CBL, CCNB3, CCNF, CDC7, CDH1, CDH11, CDK14, CDK15, CDK17, CDK2, CDK3, CDK4, CDK5, CDKL2, CDKL3, CDKN2A, CDKN2C, CDT1, CEBPA, CHD4, CHD5, CHD6, CHUK, CIITA, CNOT11, CNTN4, COCH, CRYAA, CSF1R, CSK, CSMD3, CSNK1A1, CSNK2A2, CTNNA1, CTNNA3, CTNNB1, CUL4B, DAPK2, DAPK3, DCLK1, DDB1, DDR2, DDX1, DDX10, DDX18, DDX31, DDX54, DHX29, DKK3, DLD, DNAH8, DTX1, DYRK2, DYRK3, EGFR, ELP2, EPHA1, EPHA3, EPHA6, EPHA8, EPHB1, EPHB6, ERBB2, ERBB3, ERBB4, ERCC5, ERN1, ETV1, ETV3L, FANCD2, FBXO40, FBXW7, FCHSD1, FGD1, FGD4, FGFR2, FGFR3, FGFR4, FLT1, FLT3, FN1, FOXO3, FOXP4, FOXR2, FRK, FUBP1, FZD6, GABPA, GATA1, GATA3, GDF3, GEN1, GIT2, GLI1, GNAQ, GNAT1, GOLIM4, GPNMB, GPS1, GPSM2, GRIA4, GRK3, GRK6, HACD1, HCK, HDAC2, HDAC4, HDAC9, HDLBP, HECW2, HERC1, HIF3A, HIPK1, HK3, HMG20A, HNF1A, HRAS, HSPB8, IDH1, IDH2, IDO1, IKBKB, IKBKE, INHBA, INHBE, INSRR, IRAK1, ITGA4, ITGA7, ITGB2, ITPKB, JAK1, JAK2, JAK3, JUNB, JUP, KAT2B, KAT6A, KAT6B, KCNK5, KDM3A, KDM3B, KDM6A, KIT, KLK9, KMT2A, KNL1, KRAS, KREMEN2, KSR1, KSR2, KTN1, LATS1, LATS2, LCK, LMNB1, LMTK1, LNX1, LRRC4B, LRRK1, LTK, LYN, MALT1, MAP2K4, MAP3K12, MAP3K14, MAP3K2, MAP3K6, MAP3K7, MAP3K8, MAPK14, MAPK8, MAPKAPK3, MARK3, MAST2, MAST4, MATK, MDH2, MECOM, MED12, MED13L, MEFV, MELK, MEN1, MERTK, MET, MINK1, MLH1, MMP10, MPDZ, MPL, MRE11, MSH2, MSH6, MSI1, MSI2, MST1R, MTOR, MYH9, MYLK, MYO3A, NAIP, NAV1, NCOA5, NCOA6, NEK10, NEK11, NEK7, NEK8, NEK9, NET1, NF1, NF2, NFKBIA, NLGN1, NOTCH1, NOTCH2, NOTCH3, NPM1, NPR1, NR2E1, NRAS, NRBP1, NRBP2, NTRK1, NTRK3, NUAK1, NUAK2, NUP205, NUP214, NUP98, NXF3, OTOR, OXA1L, PADI2, PALB2, PARP1, PDCD10, PDCD6, PDE4D, PDGFRA, PDK1, PDK2, PDP1, PDPK1, PIGQ, PIK3CA, PIK3R4, PIKFYVE, PIP5K1A, PITPNM2, PITPNM3, PLA2G4A, PLCB1, PLCH2, PLCXD3, PLD2, PLEKHA4, PLEKHA8, POLE, POLG2, POU1F1, PPEF2, PPP1R3A, PPRC1, PRKAA1, PRKAA2, PRKACB, PRKCB, PRKCG, PRKCH, PRKD1, PRKDC, PRKG1, PRKG2, PTCH1, PTEN, PTGS2, PTPN11, PTPN23, PTPRC, PTPRD, PTPRK, PTPRS, PTPRU, RAB36, RAB3IL1, RAC2, RAD18, RAD23A, RAP2B, RAPGEF4, RAPH1, RASGRF2, RASL10B, RB1, RBPJ, RCE1, REM2, RET, RGSL1, RICTOR, RIMS2, RIPK3, RNASEL, RNF103, RNF128, RNF19A, RNF213, RNF25, RNF40, ROCK1, ROR1, ROR2, RPS6KA2, RPS6KA3, RPS6KA6, RPS6KB2, RPS6KC1, RRAGD, RUNX1, RYK, SCRIB, SENP3, SERGEF, SERPINA9, SERPINB3, SERPINE2, SFRP2, SGK2, SKI, SKIC2, SLC17A6, SLC30A5, SMAD2, SMAD4, SMARCA4, SMARCB1, SMARCC2, SMC5, SMG1, SMG6, SMO, SNRK, SNX27, SOCS5, SPC25, SPEG, SPEN, SPI1, SPRED2, SRC, SRPK2, SRSF1, STK11, STK26, STK32B, STK33, STK36, STK38L, STYK1, SUCLA2, SUCLG2, SWAP70, SYNE3, TAF1L, TAOK2, TAOK3, TARBP2, TASOR, TBK1, TERF2IP, TET2, TFE3, TLK1, TLX3, TMPRSS2, TNFRSF25, TNFSF4, TNK1, TNK2, TNNI3K, TNPO1, TNR, TP53, TRAF3IP2, TRIB3, TRIM14, TRIM24, TRIM33, TRIM46, TRIM56, TRIO, TRPM6, TRPM7, TRRAP, TSC1, TSC2, TSHR, TTK, TTN, TWF1, TWF2, UBE2G2, UBR4, ULK1, USP11, USP26, USP54, USP8, VANGL1, VAV3, VCAN, VDR, VHL, VPS13B, WBP4, WDR70, WEE2, WNK2, WNK3, WT1, XPO1, ZBTB16, ZFYVE9, ZMYND8, ZNF189, ZNF507, ZW10
Column: 1755-8794-4-52-S2.CSV--Gene_Name
Caption: the ROC is slight, the three-dimensional graph representation provides valuable spatial information. Additional File **2**  Additional file 2Gene maximum multiplicity values for each gene. As a supplemental resource, a CSV file is included that provides a gene maximum multiplicity value for each gene  Click here for file

Paper: PMC3150236
